Source: Rummagene, which extracts columns of genes from supplementary tables. Genes are given as human symbols even where the study used another organism, and not in the table's order.

Genes (5): CD1A NDP F3 CD1D F2
Column: fnagi-14-771328.nxml--Name

Paper: PMC9062296
